Gene lists read by software from the paper's tables and supplementary files (Rummagene). Names were converted to human gene symbols, whatever the organism studied; row order is not kept.

Genes (1041): NREP ZFAND5 TRIP10 MAP2K6 TNFSF10 FAR2 CTSZ ZGRF1 FAM174B PXN EVA1C MXD1 PCTP HDAC1 MREG GPR63 TRIP11 ZBTB18 ATE1 FCRL4 ANXA1 H6PD CD69 LRRC63 SYNE2 RDH10 MICAL2 PFKFB3 RGS10 LINS1 NIT1 ANG MYO7A RXRB RASGRP2 RAB3D NFATC1 CLIC3 MOG DYSF TNFRSF9 FCER1G IFNGR1 CTSW AOPEP PDE4A DNMT3L C11orf21 EED ATP10D C3AR1 HLA-DMB ZNRF3 RASA4 OSTC INPP5F ANXA2 ABI2 ICA1 KLLN SOX4 TRO YBX1 INAVA LCN2 KIF26B SNCA MYB SPDEF CSNK2A1 ADD2 IVNS1ABP LRRC75A MAP1A ANTXR2 ZDHHC15 CRYBG3 C5AR1 GIMAP8 KRT17 FXN CXCL5 BEND5 DRC2 PIK3R1 PROS1 PELP1 PTGDR2 PRKCQ CACNA1I LRRC8B USP35 HDGFL3 CXCR1 RIPK2 RASSF1 ZC2HC1A THBS1 DDI2 IL1R2 HELB CCL1 TNFRSF4 IL1A SYK ST3GAL1 DUSP6 DENND11 PLAT HIF1A CSF3R DHRS2 TNFSF8 MST1R OCRL GAB2 DBNDD2 H2AC12 ZBED2 ITGB7 DGKD CATSPER1 AFF2 CD44 WASF1 NFKBIA GPA33 CREB3L2 MEF2C DNAJC12 SLC15A4 MAMLD1 SIAH3 VASH1 PKD1 SAMHD1 PDE3B SND1 GSTO1 GPR52 KCNC3 TPP2 CD86 CIB1 TMOD1 BATF TPST1 SPON1 MAP3K21 DKK1 RGMB RALA MCOLN2 GPR25 HEMGN SOCS1 CD52 SLC12A7 IFI30 MAGED2 CSF2 EXTL2 VNN2 RALGPS1 EPCAM NSUN6 ARMCX2 ATG14 CYLD GIT1 CCDC136 PRKAR1A DUSP23 IL17RA FLNB CD46 FAM241A ABAT PLP1 CIMAP1B MYOD1 NRROS TET2 ZFYVE9 MAP3K8 EP300 SLAIN1 POLQ IFIT1 DIPK1A MYDGF ARL4D S100P GHSR SSTR3 SEMA7A SAMD4A FDCSP CD38 ANKRD42 ETS2 ERG RAB27B BACH2 PTGER2 GSDME INF2 MKI67 PIK3R6 RSL1D1 PAQR7 SLC16A14 RGS16 MYOCD KLF10 MCTP2 LTF PAFAH2 CD2 FBXO32 PSMB1 SREBF1 SENP7 CD200 ARHGEF40 BEX4 GABPB2 CD28 AHCYL2 XDH EML3 TGFB1I1 LRRN3 DCBLD2 TP53 KIF1C GRAMD2B MCF2 TLR9 AIRE SMAD6 ZNF230 RORC RGL1 EPB41L5 SDK1 TMEM185A IKZF4 IL1RAP NELL2 AZIN1 LAMTOR5 DUSP1 FUT7 ZNF626 TMIGD2 FN3KRP SPRY1 HELLS AZIN2 GATA3 LDLRAD4 MEOX1 FGF3 LGALS3 CHKA PTGFRN FRMD8 RABAC1 GALNT3 CD55 MNT DHRS3 ENOX1 TTF2 CAMSAP2 ADTRP QPCTL CYBB KLK1 MYH9 GPR34 A4GALT AUTS2 FN1 RELB JUN GPR132 DUSP4 FZD9 NDUFC2 ABCD2 TFRC ARID5B GCNT1 OGA CLEC11A HLA-DRA ADGRG6 CASP8 RNF7 TBC1D16 NPC2 PTPN14 EOMES ITIH4 ARMC9 HLF HSD11B1 KIF5A LY86 SNRPN CACNB3 YPEL2 FZD1 NEUROG1 RPL21 ADA2 ST6GALNAC3 LRRC40 ANPEP IK CTNNB1 PAX3 CASK ZNF469 AFAP1 ZBTB16 PTGER4 XYLB ATRNL1 CA5B TLR7 EZH2 DENND2C ZNRF1 LCK PCGF2 C5 SLC22A17 FUCA1 PAEP IL36R CD40LG ZBTB32 GSAP CMTM8 CDK2AP1 GATM BIRC5 CDKN2A OR1L8 STARD6 IFNAR2 FANCC TTN GYG1 TMEM63A SMAGP BMERB1 RNASE6 CEBPE DOK4 MNMIP1 SULT1B1 RUNX1 HABP4 IL9 KLF2 RIPOR2 LRRC2 PLCH1 CLIP3 DPP4 CASP1 DMAC2L TRPC1 ITGB1 CRIM1 TDRKH GTF2IRD1 WBP1L TMC6 GSTT1 ZNF768 LIMK1 LHFPL6 CD5 IFNG IL18RAP EEIG2 NEDD4 SH3BP5 FSD1 TRAF2 NUP210 RNF157 SPCS2 MUSTN1 NLK IFI16 CCR4 ORMDL3 MGST2 CORO2A UBL5 CLU S100A4 KAT2B C16orf54 ABHD6 E2F2 CSNK2A2 TMOD2 AK5 NFATC3 CIAPIN1 RRAS MYC CARD11 IDS NCOR2 TGFBR1 IL7 BCL2L15 PTPN9 PLK4 ILDR2 PRKCD CLDN1 MBNL3 S1PR4 LZTFL1 FYN FGF2 SLC7A11 SLC1A4 RLN2 NFIL3 EGR2 C8orf58 MMP2 RIMKLB SMIM3 TSPAN32 SYNGR3 MYO1C SPIRE1 PDE7B GSN ABLIM1 SUOX TEX30 SKIL IKZF3 ESR1 OCIAD2 STAT3 SFRP1 HS3ST3B1 PSTPIP2 PRL HMCN1 CDC42BPB MAPKAP1 NHERF1 IGFBP2 RTL8B CSGALNACT1 DNAJC18 KLF8 KIF3C RPS6KA5 PPIF MYO1F ZNF287 SGPP2 LSR ID2 P2RX5 CYP2U1 ARMCX1 TNFSF13 AHI1 FAM162A MYL9 IGSF9B IRF7 GDPD5 STRIP2 PRSS50 IPO4 BTK LRP5 GLIPR2 IL13 ADD3 SVIL TNFRSF11A UBQLN2 SYT11 FOXP3 KDM5A UBXN8 ELF4 C1orf54 DYRK3 PARP1 ENG PKIA RPS6KA2 ITGA9 CD80 ZNF555 PAK1 APP HDAC11 RPL17 BMP7 SMAD7 ARHGAP5 PKIB KANK2 NLRP1 DACH1 SAT2 CEP170B PTK2 SLC16A6 INPP4A BMP2K SOS1 VCL PDGFRB CYP7B1 PTCH1 IRF8 RNASE2 CHRNA1 OSBPL3 SNAI3 BSPRY SERAC1 DNMT1 JAK2 SYTL3 IL7R NAPB CD8B ANKH B3GALT2 BASP1 SEC24D TP73 TRAF3 AURKA TGFB2 KCTD17 NR4A2 IQGAP2 FAM3C CYFIP1 MAP3K14 TSPAN18 EMILIN1 CTTNBP2NL ITGAE GIMAP4 OLFM2 GGT7 PMP22 PREX1 STAT1 TNFSF4 GRAP2 SMOX EGR1 CCDC138 DSG2 MYBL1 DNM3 EFNA4 RASGRP4 CDS1 CYTH3 PTP4A3 AOAH CATSPERB LRRC8C ARSG CD48 SMAD2 LETM2 PGM3 ACSM3 VTN VDR RHOH BCL3 LMCD1 FARP1 STAG3 LYSMD2 SLC30A9 AJUBA NEK7 RGS1 C1QTNF6 RETREG1 ALDH18A1 CCN5 BEX1 COL6A2 CD200R1 SNX18 TP53I11 ST6GALNAC1 RRAS2 SLC39A14 CDC25B CRISPLD1 EIF4A1 SCCPDH RGCC FKBP11 TNFSF13B CD101 REEP2 BCL6 ITGA6 VSIG1 DLG4 MYORG SLC35F2 NRSN2 LRIG1 ULBP1 SLC14A1 DIXDC1 CHRNA6 SPATA6 PLCL1 BMF TNF MAP3K5 SSH1 FAM13A CIITA KDM4C GAA STAT5A STK4 CXCL10 TBX21 IRS2 SLC44A1 CHST15 PRKD3 IGF1R ST8SIA6 ENPP2 OCLN MEST MAGI3 RRS1 PMEPA1 PRDM1 TKTL1 IL4 PPOX MAP9 ROGDI PTCHD1 GIMAP7 BMPR2 ERBB3 CISH GFUS TGFBR3 NKG7 ZDHHC14 BCL9 PTGIS MAPK8IP1 SOD2 RRM2B CASTOR2 SUMO4 AQP7 ELOVL6 MGAT5 CD274 TNRC6B LAPTM4B WAS TRPC3 STARD3 KRT7 RUNX3 FMNL3 FANK1 IL22 GPC1 TAL1 IRF4 PDCD5 CTTN NR4A3 NEDD9 JAK3 TRAF3IP2 PRPF8 HSPB1 CHIT1 EVI5 RAB21 RYR1 IL6R NIPAL2 OSM IFNK RLN1 RBP2 LPCAT2 HLA-DMA UBE2E2 KDM5B CYP1A1 SPRY2 TRAM2 RAG2 MAPK3 MAP1B WDR43 CACNA1C ECHS1 ITGB2 FES NRIP3 DOK1 OR2A2 CBX1 SLC25A4 SYTL2 STAT6 EPHA4 YBX3 NCBP3 NINL EXD2 TAGAP CBLN3 GYPE ZBED8 TMEM71 RHOU ERN1 NCR2 IL18 P2RX7 PLD6 RASGRP3 PGR GSE1 MUC1 AXIN2 NCALD KLRF1 RIOX2 ICAM2 SPINT2 CDK14 LTB4R LRRC1 FAS UBASH3B CCNA1 HLA-DOA KIAA1671 KLF3 ITGAM FHL3 TGFBI CRLF2 EBI3 HOMER2 SEMA4A PDCD1LG2 BFSP1 FNDC3B NOSIP NSD2 IQSEC1 ARHGEF11 PLAUR CTSF MAF CRYL1 PPARG CD180 SPTBN1 RAB31 EXT1 RASA3 PI4K2B NDUFAF1 NOTCH1 CCDC88A TIAM2 INPPL1 TSPAN33 SNX8 CBFB GPAT3 FLVCR2 SMAD3 GATA2 PTH2R LMO4 PCSK5 ERCC1 IRF1 TMC8 BAG3 SGCB NRN1 RBPMS TBXA2R BTC FLT3LG UPK1A ID3 ANP32E NCS1 MARCHF3 NYNRIN DNAAF9 THY1 FAM169A ENPP6 CDC14A GALNT2 GNMT ACVR1 ZNF841 MMP25 SGPL1 COL6A3 PIK3R2 GFI1 PTEN ISCU PTK2B QPCT GNG2 CEP126 PPM1N USP49 MYO5B KCNMB4 CLIP4 GPR157 NKD1 ZCRB1 MARCHF2 NCR3 RUNX2 HRH4 AFDN LAT PIK3R5 GPR174 SLC16A2 CDH1 MSRB2 SEC14L2 LYZ FBXL8 TGFBR2 BPHL ITGA5 GABPB1 TXNDC16 TBL1X ZNF358 MDM2 PLXNB2 AHR PLAU ERBB4 RARA RASGEF1B FOXO1 EVA1B TLR3 USP27X IL23A CCL3L3 HSPA5 SRGAP2 PDIA5 TC2N PALS1 IFNLR1 CLCC1 RB1 TULP4 HMOX1 RBM11 TLR5 ROPN1L ULBP2 SLC9A7 RIMS3 CCR8 FNBP1L PPP1R16B KCNH4 DPY19L2 SELENON CSPG5 FAT1 DNAJC28 CHUK PDCD1 CTLA4 IL23R CYP2S1 MID2 USP46 ITGAL CD83 ARSD PLEK2 NR1D1 CD8A SLC27A1 BBS5 GAS2 FBLN7 BCL7C FCMR LOXL3 EPN1 SH3RF1 NOD2 DDIT4 EPDR1 IL3RA RPTOR TPK1 EHD3 CHMP4C IL27RA ROR1 TCF21 ABCA2 TUBB4A TOX2 CTNNA1 PLEKHG3 PLXNB1 POLR1A ATP2B1 NFATC2 IGSF3 TBC1D8 ATAD5 RNF130 IL21R IL2RB HSPA2 RAP1GAP2 CD24 CLDN12 IL9R MYO1D ACTA2 IRF2BP2 IL10RA CTSL CXCL12 OR1L1 CST7 CHST10 GZMA LCE1F DOCK8 RPL23A STX3 ADAM8 FOXO3 PLD2 RAB33A IL36G HAVCR2 CSRP2 MPZL1 CETN2 SPRED1 CD300A FSCN1 PLK2 PRDX6 ZNF284 ABI1 F11R KLF6 SAMD3 BPIFA1 MAP3K4 TRIB2 AIP LGALS1 TAB1 GPR65 SATB1 MDM4 HCST ZNF853 KIT PIK3IP1 KDM6B TTC8 IL5 ITGA3 GBGT1 APOA1 SDK2 TUFT1 ZCCHC18 ICAM1 PRICKLE1 STARD4 CYP2R1 SARDH TGFB1 CCL20 ATP1B1 IL1R1 HHAT
Column: 41467_2021_27087_MOESM8_ESM.xlsx-Sheet1-Supplementary_Data_5_TGFb_treatment_-_Translatome
Caption: Supplementary Data 5

Genes (1435): CLIP4 IL2RB DUSP4 ZNF554 PMEPA1 RALGAPA2 LGALS8 TPM4 SMAD7 KLHL29 RHOU NAP1L2 RPS6KA2 VSIR DENND11 IL2RA NKD1 MCM10 H2AC8 FANCA SLC12A9 ITPR1 INF2 DACT1 RLN2 EBI3 PRSS21 SIRPB1 MLST8 CUL9 LOC728392 RRAGC MTFP1 EXD2 ZNF844 GRK6 TC2N ZNF223 PCYOX1 GGH ATRNL1 KRT33B FAM216A GMPPB GIMAP4 HAUS5 HLA-DRA C3AR1 CCNE2 SSBP4 TIPARP RBBP8 NQO2 SLC41A1 GPC3 CD300A SPP1 TMEM37 ZFYVE9 CAMK2D TP53 NTRK2 SLC27A2 PRC1 GPR25 H2BC26 MRPL12 IMPDH2 CDC25B FAM220A GIMAP8 CD200 AGPAT4 RAB9A GLUL PRTFDC1 IMPDH1 CYC1 FCMR COL6A1 CALML4 ARSG SPINK2 TIGD6 TCEAL4 SLC38A10 STX3 NUDT11 ARMCX2 SAV1 MEX3C TMEM216 TBC1D8 ZDHHC14 GPR42 MXD1 CXCR1 CCNA2 ZFAND5 SLCO4A1 CLIP3 CD24 ENPP6 FAM241A PIEZO1 FUCA2 CTTN ARMCX4 DAZ2 AMPD3 BFSP1 ZBTB10 BRD2 CRYL1 ISCU ANP32E CCNB1 CD52 ESCO2 LRRC1 H3-7 TMEM116 CORO2A RYK ENTHD1 TSC22D1 RGCC JUND FCRL3 HGSNAT NUPR2 EEIG2 TPST1 PTPN22 RPL23A VCL SKA1 TSPAN18 ZCCHC18 IL7 FAM171A1 ARMC6 DIAPH3 HVCN1 BPGM GPR65 TEX30 PRR3 TRPV2 ABCA13 MOAP1 NLK MNMIP1 HIVEP3 HACD4 CXCR5 EXT1 CETN2 RUMY1 SKIL PIWIL4 ZCCHC14 CTSW ADD3 TK1 HJURP DEPDC1B AOAH SLC38A5 RCC1 BZW2 LRRFIP1 ITGB7 FBLN7 DUSP7 CEP55 SPAG1 AREG SYCP2 NCAPH ZNF768 PTCHD1 NAP1L3 MYORG EHD3 WDR43 MYO19 IQGAP2 GPA33 GALM RASGRP2 SLC14A1 CENPE TRAK2 DNM3 LRP8 CDC7 CD70 PLEKHM3 RAD51 TESC NEK2 PPIF HLF SIAH3 GARRE1 SNX18 TTN NYNRIN NCALD KLHL25 ENPP4 ITGB3BP TIAM2 PIK3R6 CXCL12 NCR3 SH3BP5 PDSS1 FAH GPR157 SCML1 SLC35F2 CD48 HOOK1 PKIA MCM8 VSIG1 MBNL3 CCDC141 HHAT OSBPL3 ZNF786 OLIG3 ASIC1 NEK9 SESN2 ANLN PFKFB2 SERINC1 TMEM201 JHY CENPN PPP1R3F NKG7 CEP152 ATP11C YIPF5 YME1L1 ADA SLC43A1 KIF23 KIF2C ARHGAP45 NACA HPGD WDR62 TCERG1L CDCA7 NDFIP2 ADSL XPNPEP2 PTGER2 DBF4 SBK1 LMCD1 SFRP5 AUTS2 MCM2 TNFSF8 TMEM200A CLDN1 GAB2 SLC2A4 USP49 KLF8 TTC8 RNF157 EML3 GPRASP1 SAMHD1 ATP23 ZNF853 TUFT1 CENPM KLHL42 RPL39L CFAP95 ESYT1 S100A4 C16orf54 MEST PSAT1 AMDHD2 ICAM1 STX8 ADGRG6 ATAD3A FAM53B ZMIZ1 PPOX NUDT12 FBXL8 MAGED2 CCDC112 CDCA3 DHRS2 KCNQ5 DAPK1 LPCAT2 MYO5B C12orf75 GSDME RNF144B SNX21 ZSCAN18 ZFP28 EMP3 HMMR TSPAN32 SCD PLCL1 CHST3 EBP POGLUT2 ZNF211 CENPU ITGA3 TMEM273 GSE1 QPCT NUP210 ANXA1 ZNF322 ZNF18 ZNF518B XYLB PDE3B AHI1 MTFR2 SGCB TNFSF13 SEMA7A MMACHC CYP1A1 SLC35F3 CD109 CDS1 SPAG5 LRP6 SLC25A5 MKI67 GEMIN4 TMEM164 HOMER2 RGS10 NR4A3 SELENOI UHRF1 DDI2 ABAT CHGB SOCS5 CENPI ZNF585A MICB PNP PNMA1 AHR PRKN C11orf21 YDJC ABHD6 H3C13 CD101 S1PR4 ARMCX1 QPRT PJA1 GPC1 CDH1 ORC1 ERRFI1 DIPK1A NINL RCN2 CLCN3 H4C2 DOCK3 MAP4K3 FUCA1 ANKRD31 NRROS ARHGAP5 AHCYL2 IRS2 SPIRE1 ELAC1 ASPM HEMGN KNTC1 BASP1 PLD2 RAB2B H2BC17 RASGRP4 THOP1 HS3ST3B1 DPH3 STRADB MRTO4 KIT KIFC1 SMURF1 PLEKHA3 PRMT2IP KLF7 SNRPN H2AC4 SLC2A1 ACOX1 OBSCN TSPAN33 TXNDC16 SMAGP ERO1B PAK1 ATG14 PRRT2 RAD54B POLE ETV6 DOK2 DNAAF9 IFNAR2 IDS ZDHHC15 MPHOSPH9 CCL1 ACSL6 ALDH5A1 ST3GAL1 IFNLR1 CD300LD IL3RA ICA1 CCL20 PPP2CB POLR1A GAL3ST4 SARDH E2F7 MRC2 SLC1A5 APP MUC1 GCA TRAIP RWDD2A ADTRP LAYN PLEKHA6 FDXR NTRK3 PCLAF ZNF671 MYBL2 ZNF280B CAD IL18R1 CCDC88A GNA11 TRIM44 TICRR PINK1 CHRNA6 ERBB3 GABPB2 MAD2L1 NIBAN2 SLC7A11 ZBED8 FLI1 SEC14L2 DBNDD2 TNFSF4 HID1 CHDH CHAF1B CACNA1C CYP2U1 NCAPG2 NELL2 ZNF627 RAD54L GOPC PPP5C GALT UBE2C EPPK1 DMC1 FUT7 GALK2 OR3A1 SLC9A7 FURIN POC1A FXN HEATR6 CASD1 IKBIP KLHL2 NCKAP1 BMPR2 PPP2R5B DAZL TXK IL9R CDC14A SLC49A4 TECR INPP5F ODF2L PPIH IPO4 LY6E ROPN1L KLF3 MAML2 IGSF9B PITHD1 TTLL12 GSKIP EPHA4 CD40LG RNASEH2A CCDC28A ERCC6L SLC16A14 IKZF3 PLOD1 TBC1D16 MEOX1 E2F1 RBM11 PCSK6 NDC1 CATSPERB RUNX3 IFITM3 CDC25A SLC25A36 CDCA2 PRICKLE1 ZNF32 RB1CC1 MCOLN2 RASA3 CDYL2 DENND2C GBP1 CDCA8 TOP2A TGFBR2 IL12RB1 CLU XRCC2 PLEK2 HBEGF GPR63 RAB27B METTL13 NACC1 AFDN SNCA ZFP90 CYTL1 GABARAPL2 PDLIM1 STAP1 GZMA NPRL2 CD320 DEPDC1 KLRF1 PAGE5 CSNK1G3 MYBL1 BMF SIPA1L3 HROB PSMB10 C1GALT1 DIXDC1 RPL21 CST7 BAK1 UST SLC12A7 SMAD3 RGMB FANCG NR1D2 MND1 METTL1 ZNF367 YPEL5 FZD1 SETD7 TP73 SLC15A4 SREBF1 NCAPD3 PUDP PRKD3 CTH QPCTL GNPDA1 MSH5 ST6GALNAC3 CCR1 NKIRAS1 SUN2 SCCPDH ZNF175 CHD3 TBXA2R REV3L KATNB1 S100P DSN1 MYO1E IKZF4 ITGA5 FNBP1L SMPD2 SKAP2 ITGAE CAMSAP1 NOSIP AZIN2 SLC35F6 MYO1D PTP4A3 FSD1 SLC22A17 ESPL1 KIF4B SASS6 ATAD5 ITGB2 CCNF SGO1 AFF3 SPTBN1 SLCO4C1 CD80 HMGB2 KIF21B TRIM22 DGAT2L6 ZC3HAV1L HIVEP1 ARID5A ST6GALNAC1 DNAJC28 CTSF SGPL1 NUSAP1 LGALSL PFKFB3 SPDL1 F2RL1 ARHGAP20 RAB24 CD69 ZNF623 CENPF EPB41L4A NFE2L3 NUDT15 PIK3AP1 CFAP263 FBXO34 RETREG1 IFT43 PRRX1 PRR11 PTPN14 FAR2 KIF11 RAD9A LDLRAD4 KCNC3 FOXP3 CALHM2 DNAJC6 TNKS SSTR3 OAS3 TRPC1 ZXDB IVNS1ABP PRF1 BOP1 FAM229B CNN2 NOG ENOX1 PCNA SIRT1 MAP3K20 GGT7 CASK FREM3 HPR ZNF607 ARHGEF39 ARHGEF11 CSF2 ANKRD42 H6PD KDM8 MTSS1 TLR5 PRDM8 CPQ ROR1 SNAP25 CEP170B H2BC11 CD59 KMT5B PLAT ZNF776 SEC24D DRC2 NET1 ZFP36L1 SPATA6 NHERF1 SYDE2 CBY1 RXYLT1 TTF2 DNPH1 CTLA4 CACNA1I SIGMAR1 GALNT2 SERAC1 TNFAIP3 MLLT3 RASGEF1B TRO H1-3 VWA5A TXN HMGA1 STARD3 CYTH3 BCL2L15 SNRPA ARHGAP15 ZBTB18 LRRC8A BEX1 BEX4 TIGIT GNA15 BORA ZNF624 TREML2 RASSF2 SLC39A14 LRRC8B UBASH3A SLC25A22 PGLYRP4 PDGFB ELOVL6 IRAK1 KDM6B FLNB ANKRD26 TROAP CDC6 ZNF134 TOGARAM2 PUS7 ZNF827 DGKD SUSD1 HMCN1 AURKA YIPF4 CCL2 ALDH18A1 PXN MOSPD3 PREX1 RSPH1 STARD5 BUB1 PRDM11 FAM169A GNG8 VNN2 ERP27 ATP12A TAS2R60 CXCR3 CTTNBP2NL GYPE HLA-DQA1 SYTL2 ZNF35 SH3RF1 ZKSCAN4 RASGRP3 KIF26B HDAC11 BEX2 GLIPR2 IL7R ENPP2 BRCA2 PDIA5 USP46 MPI KIF24 CYFIP1 RAB37 ITGAX NEIL3 NETO2 BIRC5 WRAP53 TTYH2 TPP2 SGO2 ERCC6 PLSCR1 USP27X INPP4A GPSM2 MMP25 SERTAD3 PDCD4 SLC4A8 SULT1B1 H2AC17 IMPA2 CHAF1A NRM TXLNB GINS3 FARP1 USP51 BBS2 HCFC1 KLHL24 SGPP2 TRIM68 MINPP1 CYP7B1 RIOX2 FANCD2 MRPS6 PLAUR CXCR4 IL18RAP ECT2 DDX39A SFMBT2 LMNB2 SRGAP2 KPNA1 HABP4 GPR52 MAMLD1 EAPP IL1R1 ARHGAP11A TIMELESS CGRRF1 ELF4 ZBTB32 NR3C1 LTB4R DONSON POLA2 KRT3 DPM2 ANKRD39 GLA LOXL3 STIL APH1B PITRM1 DSCC1 CD83 TRPC5 CCDC167 DBF4B ABCB6 GLB1L2 GJB6 TRIP13 ABCC4 PDGFRB LETM2 NDUFA2 DPAGT1 CD200R1 ATAD2 WDR5B RDH11 EXO1 PTGIS GMNN FKBP11 APOBEC3H KIAA1671 ID2 ZDHHC12 H2BC9 ARRB2 RGS1 MID2 ZNF740 DNAJC12 ITGAM AFF2 CD180 RUVBL2 FRAT1 SPC24 UBXN8 RASSF1 COTL1 HIPK3 SH2D3C UBASH3B NBEA H2BC3 MAK16 ELAPOR2 NRIP1 NBEAL2 CRLF2 CENPQ RBPMS PAICS FOXRED2 TMEM71 LSR EGR2 CHST15 FLVCR2 TMEM160 FAM174B TDRKH RIPOR2 PTK2 KIF18B C1QTNF6 UQCC2 ERN1 BMERB1 KHDRBS3 CDCA5 THNSL2 KLHDC2 AASS APLP2 RIMKLB E2F8 MAGI3 CDC45 INAVA MYO6 CIP2A SKP2 SUSD6 IRF2BP2 MICAL2 IFI30 GSTO1 PKP2 GTSE1 TOX2 RFC4 SLC16A2 SDC4 ZBTB20 FCHO2 CA5B BLM CRELD1 GRAMD2B TYMS CSGALNACT1 TACC3 ACTA2 CBLN3 YPEL2 TFR2 POLI MAP9 ZNF555 ZNF154 CPM UXS1 SLC25A10 OIP5 IL6ST KIF18A IQGAP3 ZNF470 UBE2T ABCA2 CDKL5 GINS4 HMBS TGFA TWSG1 TP53BP2 TRIB2 CHEK1 MCM4 EPB41L5 CDC20 PLAU RAB19 RALB ZC2HC1A UBE2E2 AHCY UBL3 MINK1 CAVIN3 WBP1L VWA7 CYB5A RGS14 AQP3 TFRC ID3 MIB1 FBXO32 LGALS1 MIMS2 NCAPG USP35 MAP3K5 ABCD2 DDIAS ASF1B PBK CBX7 IFT20 KCTD11 NFATC3 PLSCR3 CKAP2L CD8B CCNI2 TXNRD3 CRISPLD1 CLEC2B SOCS2 GCNT1 L2HGDH CHST10 CCR4 NSG1 PRG2 PKD2 OLFM2 FHL3 ADAM9 GPAT3 ZDHHC1 ADA2 PPP1R13B CCDC122 LPAR5 MPHOSPH8 SUSD3 GATM ZNF699 SYTL3 MDM4 TGFBI CIRBP DHRS3 RPL17 SBDS SNX9 RHBDF2 FOXP1 PRR15 H1-5 RNF130 MMP2 EIF4E3 MYO7A SPON1 DGLUCY JAK2 POLD2 RAD51AP1 RAPH1 PDE7B SLC22A15 TRPC3 DSG2 LONRF2 SUMO4 KCNMB4 POLD1 GSN EXTL2 TMC6 SLCO5A1 CACHD1 AGO4 HRH4 CSF3R SLC7A5 DNMT1 LIG1 ZNF615 GALNT3 GTSF1 LIME1 NDC80 TGFB1I1 CAPNS2 KIF5A BBS9 PARPBP EVI5 PFAS IARS2 THOC6 DTYMK IL23R TMC8 SMPDL3B FCER1G FGFR1 TRAF6 SPC25 USP44 PKD1L3 HLA-DOA ENOSF1 ZNF181 ERCC4 UCHL5 ARL2BP PPARG LIMS1 MMP28 LRRC59 THEMIS RRM2B LRIG1 FRY OCIAD2 RGS16 JUN ZGRF1 VASH1 HELLS MCTP2 NRN1 RASGEF1A BCL2L12 MYO1F E2F2 KLHL27 VAT1 IL1R2 AGRN GAS2 PTGFRN CCDC18 RFC3 CENPW TTC12 ICAM2 SPRED1 POLQ TM6SF1 RADX ZNF709 CDC25C PYCARD PHGDH PIK3R5 PGM2L1 PTHLH PLK1 SFXN2 CASS4 ORC6 MAN1C1 ARL4D TCN2 PCGF2 TMIGD2 CSPG5 CIT CCDC138 ZNF483 PTCH1 SDK1 ZDHHC2 ST8SIA6 SLX4 CENPP DTL TMEM117 CDKN3 DCXR RNF167 PDE4A H3C8 SLC25A13 KLLN CDT1 RNF125 CRIM1 SLC25A37 EVA1B NIPAL2 COL6A2 RBL1 SLC7A1 GIMAP7 SLC16A6 ZBED2 NPC2 RYR1 HKDC1 TNFRSF11A HASPIN ZNF90 NR1D1 TGFBR3 RNF141 TFAP4 STARD9 GMPPA ACSL3 ZNF559 TMOD2 AURKB ILDR2 GPRIN3 CEP126 RAP1GAP2 MCM7 RILPL1 CENPO P2RX7 FER OCRL PAFAH1B3 EXOC2 IL1RN TMEM185A TNFSF13B CTSL TIGD2 RNASE6 ADD2 H2AX ALG3 DHRS7B BCL6 H1-1 KIF20B BAG3 TRAM2 RPL4 CAMSAP2 KCNH4 IL11RA SND1 RRAGA SLC20A2 MFGE8 GINS1 IL6R TBL1X TTK PLEKHG3 DERL3 PDCD1LG2 SPINT2 GRAP PTPRK ZNF436 ADAM15 BRIP1 SMAD6 POLE2 TRIM47 KNL1 KIF14 TRUB1 LAIR1 UBXN11 GNG12 SMC4 IL22 KDSR MAP1A EME1 SKA3 ZNF333 TMOD1 NSD2 ZNF284 STXBP1 ZDHHC23 RALGPS1 PDE6G DACH1 KL REEP4 ADAM8 MASTL STAT3 KLF2 MCF2 PCNX2 FLCN ACVR1C NCLN SRSF7 ZNF25 ANKRD50 EVA1C THBS1 RIDA FCRL4 LIPA GINS2 BIN2 PKMYT1 TULP4 CENPK CLIC3 FZD3 CHKA MAP3K2 NUF2 RNF144A AFAP1 SHMT2 ATP8B4 NIPAL4 STRIP2 GEN1 TKTL1 LRRN3 CCNA1 CREB3L2 ICAM4 BCAS3 STAG3 BRCA1 DNA2 FOXM1 LYZ AJUBA VIPR1 LAPTM4B SELPLG DUS1L LMO4 NIPSNAP3B H2AC16 NQO1 SYP SMIM14 COL6A3 PRIM2 SERINC5 ATP1B1 NCAPH2 CIDEB IRF4 NFATC2IP CCDC34 H2AC14 LHFPL6 SNRNP25 COLGALT1 MCF2L2 KDM5B TMPO SAMD3 PIK3IP1 STARD4 ZNF578 IGFBP4 HAUS8 CLSPN FMNL3 ZSCAN23 CDC42BPB ZNF469 SAMD4A RASA4 CRYBG3 ZNF287 IL13 PPA1 CDK4 LEPR ANPEP ZNF616 GLT1D1 CCDC126 NEDD9 CLN6 KIF15 EBLN2 LZTS1
Column: 41467_2021_27087_MOESM6_ESM.xlsx-Sheet1-Unnamed_5
Caption: Supplementary Data 3

Genes (1167): BST1 UQCRB PATZ1 LSM11 UBALD1 CDKN3 PPP1CC ATAD5 RCC1 GRAMD2B MYBL1 NET1 SLC27A2 CDC25C CHUK RAE1 ACOT9 MCM4 RBL2 SMIM15 ETV3 GEMIN2 MDM2 IL6R MAP3K14 EIF2AK4 PRF1 HABP4 UBE2C PDCD1LG2 KCTD9 NTRK2 ZBTB20 BFSP1 TMEM126A PIM2 RNASE6 CRTC2 SNX14 SLC25A10 KLF3 ALDH2 ELOVL6 CDK1 KLF7 CENPA MRPL58 HDAC1 TNFSF13 UHRF2 PRTFDC1 H2AC13 CHKA RP2 AURKB ADORA2A NDC80 GNRH1 NEO1 GINS3 TYMS BORA RRS1 LY96 DNAJC9 MRPS18C TRAF2 COX7A2 IDH2 PNP STAT6 RPLP0 RPL23A PGR DERA FLT3LG POGLUT2 CTSL STRADB ARID5B ASNS ABRACL PTPRK UBE2B STK3 ATP5IF1 TTF2 BUB1 MRTFB TFRC SKA1 PHGDH DYSF MPC2 TRIB1 EP300 RPS20 CENPQ SMAD4 DOCK8 MELK ANAPC16 ZC3H12D MRPL18 TXN SPIRE1 RPL27A XAF1 ATL2 AHSA1 GIMAP8 CCNK TADA1 DSTN YEATS4 TRRAP CDKN2A ENDOD1 ZNF281 HMOX1 OAS3 TP63 RPL34 NCOA3 MMADHC CENPN PRKN YAP1 BLOC1S2 KIAA1217 NAP1L3 TUBB4A IFI44L VMA22 HSD17B6 H3C8 DEK LDOC1 CEP55 SIRPD HSF1 TP53 RACGAP1 CDC7 CCR1 H4C6 RXRA ENPP6 NUDCD1 BCL2L15 KDM5A NLRP3 ACTR6 SPAG5 TPMT FAR1 UQCRFS1 CCNF H3C12 GBP6 GUCY1B1 UCHL3 ABCB7 TBX2 RMND1 PRIM1 ZFP36 CENPI OIP5 USP51 UTP18 UBN2 TIMELESS GTF2B NPAT CNIH1 CCNB2 GZMA SLC9A7 FOXP1 HMGN2 TXNDC17 SNRNP25 E2F8 FN1 RNASEH2C HVCN1 SEC22B CRYZ CCNT1 SOAT1 PXMP4 HINT2 CCDC136 ELP4 RPL4 FANCM DCAF13 CTH GOLT1B SPC25 TEX35 ALDH5A1 CYP4F12 ATXN2 MBNL3 ZNF367 NDUFB6 IRF1 PPA1 XDH CYRIB H2BC17 H2BC13 EEF2 ST6GALNAC1 H2AC15 HEXB ROMO1 BTG3 H3C10 TGFBR2 ERO1B H4C4 CISD2 TRIB3 RFC5 NFAT5 NRIP1 DMC1 APPL2 FANCD2 IMPA2 SLC25A16 IRF7 AMPD3 TAL1 PPIL1 CDC25A GEMIN6 PIWIL4 UPF2 H2AC16 POLE2 FIRRM OR6P1 SLC13A4 BUB3 CKAP2L ENPP2 E2F2 CCDC34 H2AZ1 CCDC138 IFIT3 DNA2 PLAA AUH TRIM59 IMP3 SHMT1 OLIG3 FRG1 TFAM PDSS1 ZGRF1 H2BC21 ITGA6 NDUFAB1 MT-ND3 SRSF2 STMN1 TIPRL SPPL2A MID2 ETF1 NDUFB3 FXN PDPR GABARAPL1 SCD COQ7 WASL ELAPOR1 DNHD1 RCCD1 TFDP1 H4C11 TPCN1 TMEM101 HELLS TFAP2A BTG2 MMP25 CENPX AHR NUDT1 HAUS8 MAGT1 PDCD1 CEBPD NUP85 BIRC5 METTL1 DTYMK IL2RA PDCD10 DENND6A TOP1 SAMD4A UBE2E2 IL4 CEP44 SMARCA2 ADHFE1 RRM2 AZIN1 HAVCR1 TAF5 RUMY1 ARHGEF11 KLF8 PDIA5 CDC42BPB TRAIP CD38 SHH PPP4R2 MTA3 MED18 GAGE10 KIF18A TLR6 MRPL15 BST2 CBFB LGALS1 RASGEF1B TAF13 E2F7 H1-1 CD68 PKP2 GADD45G LATS2 PTPN12 TET2 ERP29 SPC24 ZNF496 LSM5 LRRC42 IFT25 ASH1L CCNA1 SEC11A TRIAP1 SLC25A5 PRR11 PHLPP1 SAMD10 EHD3 H2BC26 GNPNAT1 AFF3 RFC4 UHRF1 PCNX2 COX7B MYBL2 ARHGAP11A FAM221A FBXO43 CEBPA IFI30 RMI1 DPAGT1 GINS4 H1-3 BACH2 EXO1 CLSPN CHAF1B DPY19L1 CYP51A1 MCM6 CLCN5 E2F6 ITM2A MRPL14 RIGI TOB1 CORO2A RAD51C RNF122 PELP1 PDIK1L SNRPN STIL ATXN1 PECR GLA NKD1 PUS7 EGR3 H4C3 RNF144B ERCC6L MAPK9 BTK PBK ALG10B TMEM17 DONSON S100A4 TMEM14A SGPP2 RPS26 IFNG SIPA1L3 GATA3 SREBF1 HMMR TMEM63B TSPYL2 MRPS30 TK1 TIMM17A ECT2 ZNF567 LSM3 PRIM2 SHMT2 ERI2 TNRC6B NDC1 CCDC92 MAD2L1 STRIP2 COMMD8 MCM10 H3C3 SGO1 CYP7B1 MCPH1 MARK4 H2AC12 IKZF4 CCR5 HIVEP1 LPGAT1 ROR1 TNFRSF11A ZWINT ACSL6 BCL2L11 SFRP5 UBE2T FOXO3 ID2 CHRFAM7A PLAG1 MRPS23 H3C7 TASP1 GMFB PKD2 TMEM192 GEMIN4 NAB2 BMAL2 DBF4 PARP9 TNFSF4 RDM1 SLC20A1 GMNN HAUS6 TESC RARA CHI3L2 WDR54 GCLM NFE2L3 SPP1 BCL2L12 EPGN AFF2 HPF1 KBTBD8 CD28 TLL1 SGO2 SKA3 NTAN1 ZC2HC1A CLCNKA SLC22A15 ENPEP TNFSF10 FUBP1 BARD1 GINS1 AURKA NRN1 CMAS CTNNAL1 UTP15 HENMT1 TULP4 TOX2 ZMAT1 CAPRIN2 OAZ2 RICTOR ULBP1 SNRPD1 STARD9 GNAI3 NFATC2 TM9SF1 ITGA3 PLOD1 TMEM116 IGF1 IKZF3 OR6C4 PAX3 CDCA4 LSM8 RAPH1 NRROS SGSH NIPAL2 RPL18A TACC3 PPIH SLC22A17 OSGEP ADSL HIGD1A ITGB3BP CENPW HASPIN NUP160 SPTSSA PCNA CHEK2 E2F5 EBP JUNB CHEK1 EMC7 ZSWIM6 GINS2 JAK3 DNAJC6 RBX1 GATA1 H4C2 MRPL54 FAM111B ZMYM1 NT5C3A TIGIT AUTS2 RAD54B CREBRF FANCG CIT MCM2 DLD TXNDC16 ATP1B2 PSMB1 AFAP1 LRRC40 EIF4G1 UQCRHL STAT3 E4F1 PPAT ERI1 USP18 HMGB3 ANKRD31 TWF1 GSTA4 PLSCR1 TFDP2 ZC3HAV1L C1QBP MST1 SOCS2 ROPN1L FOXP4 VCL XRCC4 HDAC2 ALG5 TSHR DDX39A ORC6 IRF5 TMEM97 BRCA1 DIPK2A SMAD7 S100A6 PXMP2 DHRS3 SELENOI DYNC2I2 TRIB2 ZNF827 ZNF578 CDKL5 GALNT3 NFKBIA PTEN IQGAP3 CBX3 TRPC1 LTB4R SCYL3 DOCK3 BRCA2 CHAF1A TNFAIP3 RCHY1 HACL2 AIF1 EIF1AX ESR1 EBI3 RASGRP4 RNASEH2A ARL4A TMA16 SFXN2 KIT IL5 JMY KLRD1 LRR1 SMARCE1 CST7 BRIP1 GPC3 NR4A3 AFDN DCLRE1A CCT2 ADTRP MTFR2 AOPEP ETS2 BCAS3 RFC2 EIF2AK2 UBE2Q2 WDCP STUB1 RABGEF1 RUVBL2 SHCBP1 TRPA1 TMEM68 NAA38 CCNE2 LRRC32 ZNF318 AIP SLC41A1 SIRPB1 IL2RB IL9R WBP2 ATN1 HSF2 DCTPP1 H2AC17 ZBTB40 SACK1D ANP32E COL6A1 CORT GARRE1 NR1H2 BTBD8 CYP1B1 SNRPD2 CDKN2C RNF125 MRPS28 IFI6 IL17RB PMCH SIAH3 PLAUR RBL1 YME1L1 TNKS ZWILCH BRIX1 CLIP3 TRA2B H4C5 TMEM70 H2AC8 TIMM10 EVI5 FKBP3 PSAT1 MYC MRPS10 CENPP CCNE1 LONP1 CCNB1 CTSF L2HGDH CKS2 SAMHD1 EBPL LSM1 RPP40 HMGB2 GEN1 HSDL1 TSC22D2 TNFRSF11B TEX30 RAD51AP1 H1-5 BOLA3 HLF NFYB IL3RA VBP1 ZNF208 KCTD6 TNRC6C ANXA4 NELFB MRPS14 DDX17 DDIT4 CNIH4 GNA11 TBX21 MT1X EME1 KIF24 KDM6B FUCA2 H2AC6 PPP2R3C SLC25A28 GXYLT1 FAM3C KDM5B APOBEC3H GPSM2 KDM4C UBASH3B BACH1 PML HAUS4 CDC45 NOG GUSB TGFB1 IGF2 H2BC3 IL1R1 ORC1 RYK POLQ ABHD5 IFFO2 PMEPA1 CCR4 FAM117B SOCS1 USP11 H2BC9 COA7 MRM2 FAM169A PTPRJ PTGER2 COPS3 MCM7 TXNRD1 ZSCAN18 SLC2A1 JAGN1 RIPOR1 RIMKLB NCOR2 BRPF3 H1-2 RPS2 QPRT DUSP4 RSAD2 ASPM POC1A TPM4 NDUFB7 TTN H3C1 IKBIP CDCA7 PLGRKT NUP37 CCNA2 LIN9 TRAF3 H2AC14 UQCRH AMY2B MAN1C1 SRSF7 MRPS33 RAD54L EGR2 DNAJC5B NFE2L2 COQ3 INTS7 APBA1 LHFPL6 E2F1 KIF23 PSMA5 TMEM160 DUSP10 TBC1D8 POLR2J GNMT PDE4B H4C13 CDCA5 NCAPG P2RY4 COPZ2 ELOC CD40LG RAP1GAP2 TPST1 PSMA7 ARL4D TCEAL8 COQ2 SDK1 STAT2 LZTS1 RECQL IGFBP7 LMNB1 ATP1B1 TM6SF1 PRC1 GMPPB LRP6 NCAPG2 FOXP3 ARID5A CDC6 RPL39L RPL17 MRPS35 AHCYL2 E2F3 IRF4 TIMM21 VIPR2 JPT1 HNRNPA1 ADA ADSS2 ZNF362 DEPDC1B IGF1R MRPL27 ABHD3 CDCA7L SPON1 ESD C1QTNF6 PKD1L3 CDK2 RTCA CTLA4 HAS1 ICAM4 GPR183 SLC49A4 NR3C1 SLCO4C1 MGME1 H2AC20 MZT1 UMPS MBD2 TMEM258 ACTL6A PRPS2 CDCA8 RYR1 TMPO SLC7A11 HLA-DQA1 DUSP12 SRSF1 SS18L2 FH TPRKB BCAS2 IFI16 HYAL1 CCDC82 SASS6 NANP SCP2 LONRF2 NDUFB9 SLC19A2 NOSIP MT1F FGL2 MBOAT1 PCLAF RTRAF NLRP1 FANCA GPN3 RABGGTB ATP5MC3 FEN1 RPL21 PSMA6 TSN ZDHHC15 CD180 UBXN8 AQP3 CIITA LRRC59 THOP1 GLIPR2 LOC391322 PSMC5 CYP1A1 ADAM9 CIP2A AIRIM NEK2 LAMTOR3 MYO6 NBEA MYB CHCHD2 RPA3 CSF1 PHF1 THG1L NMI STOX1 IFIT1 TNFSF13B C9orf40 IL19 HJURP CCDC167 BIRC2 SUGT1 KIF20B CDKN1A PRL PLXNA3 H2AC7 TRIP13 ATP7B ZNF844 RRP1B HSPA14 H3C13 RAB27B CHRNA5 SMAD2 PSMG1 DSCC1 APOL1 CYCS RAD51 HEMGN PSMC3 SSX2IP MCM8 RPS6KA3 CCT4 GTPBP4 MLXIP PCED1A PORCN PLK1 USP1 KIF2C ALYREF APP PI4K2B H3C11 LIMK2 CHDH MND1 IER3IP1 SUMO2 RIDA CENPO GGH PLD2 CENPL PSPH SUV39H1 ABHD10 CACNA1D RBMX BMPR2 ANLN EXOSC8 GPR65 PAX8 FANCB ATRNL1 FLCN H4C1 RFC3 CDC20 NUF2 CKS1B ADRA1D C1orf21 PSMD12 NUDT15 CDKN2B MOB4 ACAT2 MASTL PPP1R15A DHFR INSR BBS1 SNRPD3 TSHZ2 NKX2-3 H2AC21 MIS18A BMP7 CD200 EVA1C H2BC11 CEBPB ACTN1 SUCLG1 MRPL13 CBX7 H2AC4 SLC16A6 LRAT ANKRD42 IRS2 IL24 CLU RIBC2 DDX5 BAZ2A ARL11 YRDC MRPL33 BAK1 IRAK1BP1 ID4 MRPL39 TP73 SKA2 PPP1R13B ZCCHC14 DPY30 ATP1A3 CENPM SLC38A5 H3C2 NFIC ITGA2 NHS ID3 DYRK1B FAS DCT DENND11 VAMP4 LBR CSF2 MRPL22 NME1 RAB38 AGA ATP5F1A CDK4 CYB561D2 FOXO1 SAP30 HROB FOXM1 PIMREG PPARA FADS1 TAS2R10 NCAPH APMAP C1orf74 ATP12A CALML4 ATP6V0B PLK4 TIMM8A H3C6 RBBP8 EGR1 C3AR1 ETHE1 SAV1 PSMD14 TCF7 MMP2 PCGF2 DEPDC1 UXT CDT1 HPSE PLAT PRG2 HNRNPR MPHOSPH6 MAST3 KCTD13 PSMD13 MRTO4 RB1 MEOX1 FIGNL1 ID1 TMSB4Y MAMLD1 TUBGCP3 CEP170 HLA-DOA CDCA2 TLR5 IFI44 CCT5 THOC7 ZNF555 PYROXD1
Column: 41467_2021_27087_MOESM9_ESM.xlsx-Sheet1-Supplementary_Data_6_RAD001_treatment_-_Translatome
Caption: Supplementary Data 6

Paper: PMC8632918 (part 3 of 3)
